Paper: PMC7285054
Gene lists read by software from the paper's tables and supplementary files (Rummagene). Names were converted to human gene symbols, whatever the organism studied; row order is not kept.

Column: pharmaceutics-12-00439.nxml--Formulation_F
Caption: The characteristics of the formulations obtained by this technique are presented in **Table 1**  Characteristics of the formulations elaborated by the evaporation-extraction method during the optimisation process (n = 4). CBD: cannabidiol, PVA: polyvinyl alcohol and EE: encapsulation efficiencyF1F2F3F4F5F6F7
Genes (5): ATP5PF, F2, F3, F5, F7
